Paper: PMC7746227 (part 2 of 2)
Source: Rummagene, which extracts columns of genes from supplementary tables. Genes are given as human symbols even where the study used another organism, and not in the table's order.

Column: MSB-16-e9682-s003.xlsx-general-Datasets_EV2_-_Seurat_general_marker_genes
Caption: expression signatures and unique markers for each of these cell types (Fig 1D, Datasets **EV2**)  Dataset EV2  Click here for additional data file
Genes (1592): A1BG, A1CF, A2M, ABAT, ABCA6, ABCC3, ABCC9, ABHD14A-ACY1, ABL1, ABL2, ACAA1, ACAA2, ACAD11, ACADM, ACADS, ACADSB, ACAT1, ACAT2, ACE, ACKR3, ACKR4, ACOT13, ACOT8, ACOX1, ACOX2, ACP5, ACSL1, ACSL4, ACSL5, ACSM2A, ACSM2B, ACSM3, ACSM5, ACTA2, ACTG1, ACVR2A, ACVRL1, ADAM28, ADAM8, ADAMTS1, ADAMTS12, ADAMTS13, ADAMTS14, ADAMTS18, ADAMTS2, ADAMTS4, ADAMTS5, ADAMTS9, ADAP2, ADCY3, ADCY4, ADCY7, ADGRF5, ADGRL4, ADH1A, ADH1B, ADH4, ADH6, ADI1, ADIRF, ADM, AEBP1, AFDN, AGFG2, AGMAT, AGT, AGTR1, AK1, AK3, AK4, AKAP1, AKAP12, AKR1C1, AKR1C2, AKR1C4, AKR7A3, ALAD, ALAS1, ALB, ALDH1A1, ALDH1B1, ALDH2, ALDH3A2, ALDH5A1, ALDH6A1, ALDOA, ALDOB, ALOX5AP, AMACR, AMBP, AMIGO2, AMN, ANGPT2, ANGPTL2, ANGPTL3, ANGPTL4, ANK2, ANKRD22, ANKRD36C, ANKRD37, ANKS1A, ANPEP, ANTXR1, ANXA1, ANXA11, ANXA13, ANXA3, ANXA4, ANXA8, AOC3, AOPEP, AOX1, APBA3, APBB1, APCDD1, APCS, APLNR, APOA1, APOA2, APOB, APOBEC3A, APOC1, APOC3, APOE, APOH, APOL1, APOLD1, APOM, AQP9, AR, ARAP3, ARCN1, AREG, ARF4, ARG1, ARHGEF15, ARID3A, ARL4C, ARSL, ASGR1, ASGR2, ASL, ASPM, ASPN, ASS1, ATAD2, ATAD3C, ATF3, ATF5, ATP1A1, ATP1B1, ATP1B3, ATP2A3, ATP5MC3, AXL, AZGP1, B3GNT3, B3GNT5, B4GALT4, BAAT, BAG3, BAMBI, BARD1, BCAT2, BCHE, BCL2A1, BCL2L11, BCL6B, BDH1, BET1L, BGN, BHLHE41, BHMT2, BICC1, BIRC3, BLVRB, BMERB1, BMP2, BNIP3, BNIP3L, BOK, BPNT1, BRAT1, BTNL9, C1QA, C1QB, C1QC, C1QL1, C1QL3, C1QL4, C1QTNF1, C1QTNF12, C1QTNF5, C1R, C1S, C2, C2CD2, C3, C4A, C4B, C4BPA, C4BPB, C5, C5AR1, C5AR2, C6, C6orf132, C7, C8orf76, C9, CA2, CA9, CAB39L, CADM1, CADPS2, CALCRL, CALD1, CALHM6, CAMK2N1, CAPG, CASKIN2, CAT, CATSPERE, CAV1, CAVIN1, CAVIN2, CAVIN3, CBFA2T3, CC2D1A, CCDC146, CCDC149, CCDC3, CCDC32, CCDC33, CCDC6, CCDC80, CCL14, CCL2, CCL20, CCL21, CCL3, CCL4, CCL5, CCN1, CCN2, CCNB1, CCND1, CCND2, CCR1, CD14, CD1C, CD1D, CD2, CD200, CD226, CD24, CD27, CD320, CD34, CD36, CD37, CD38, CD3D, CD3E, CD52, CD5L, CD69, CD7, CD74, CD79A, CD83, CD9, CD93, CDC25B, CDC42EP2, CDC42EP5, CDH1, CDH11, CDH5, CDH6, CDK1, CDKN1C, CDKN2D, CDO1, CEACAM1, CEBPA, CENPE, CENPH, CENPN, CENPU, CEP290, CEP85, CEP97, CES1, CES2, CETP, CFAP251, CFAP36, CFD, CFH, CFI, CHCHD10, CHDH, CHMP4C, CHST12, CHST2, CHST3, CHST4, CIBAR1, CIDEB, CIITA, CITED4, CKB, CKLF, CLDN1, CLDN10, CLDN11, CLDN3, CLDN4, CLDN5, CLEC10A, CLEC11A, CLEC12A, CLEC14A, CLEC1B, CLEC4E, CLEC4G, CLEC4M, CLEC7A, CLU, CMBL, CMTM8, CNN1, CNTNAP3B, COBL, COBLL1, COG3, COL14A1, COL15A1, COL16A1, COL18A1, COL1A1, COL1A2, COL3A1, COL4A1, COL4A2, COL5A1, COL5A2, COL6A1, COL6A2, COLEC12, COPB1, COPE, COPRS, CORO1A, COX7A1, COXFA4L2, COXFA4L3, CP, CPB2, CPE, CPS1, CPVL, CPXM2, CR2, CREM, CRHBP, CRIP1, CRIP2, CRISPLD2, CRP, CRY2, CRYAB, CRYBG1, CSF2RA, CSF3R, CSRP1, CSRP2, CST3, CST7, CSTA, CSTB, CTH, CTLA4, CTNNAL1, CTSB, CTSK, CTSL, CTSW, CX3CL1, CXCL1, CXCL10, CXCL12, CXCL14, CXCL2, CXCL3, CXCL6, CXCL8, CXCL9, CXCR4, CYB5A, CYGB, CYP1B1, CYP27A1, CYP2C18, CYP2C8, CYP2E1, CYP2J2, CYP3A4, CYP3A5, CYP4A11, CYP4F2, CYP4F3, CYP51A1, CYS1, CYTH3, CYTIP, CYYR1, DACT1, DAGLB, DBN1, DCBLD2, DCDC2, DCN, DCP2, DCXR, DDR1, DDT, DECR2, DEFB1, DENND2B, DEPP1, DERL3, DHCR24, DHCR7, DHRS1, DIS3, DKK3, DMAC2L, DMD, DMKN, DNAJB1, DNAJB4, DNAJC2, DNAJC22, DNAJC25, DNASE1L3, DNLZ, DOCK9, DOK3, DPCD, DPYS, DPYSL3, DRC4, DSC2, DSE, DSG2, DSP, DSTN, DTYMK, DUSP2, DUSP21, DUSP22, DUSP23, DUSP4, DYNLRB1, DZIP1, EBP, EBPL, ECHDC2, ECHDC3, ECHS1, ECM1, EDN1, EDNRB, EEFSEC, EFEMP1, EFL1, EFNB1, EFNB2, EGFL7, EGR1, EGR2, EHD2, EHD3, EHHADH, EIF2B3, EIF2S2, EIF4EBP1, ELF3, ELK3, ELN, ELOVL7, EMCN, EMILIN1, EMILIN2, EMP1, ENAH, ENC1, ENDOD1, ENDOV, ENG, ENPEP, ENPP1, ENPP2, ENTPD5, EPAS1, EPB41L1, EPCAM, EPDR1, EPHA2, EPHA4, EPHX1, EPHX2, EPRS1, ERBB3, ERG, ERG28, ERICH5, ERO1A, ERRFI1, ESAM, ETFB, ETFDH, ETS1, EVA1B, EVI2B, EXOSC2, EXOSC7, EXTL3, EZR, F10, F12, F13A1, F2, F2R, F3, F5, F8, FA2H, FABP1, FABP4, FABP5, FADS1, FAH, FAM107A, FAM114A1, FAM13A, FAM20C, FAM43A, FAM47E-STBD1, FANCI, FASN, FBLN1, FBLN2, FBN1, FBP1, FBXO5, FCER1A, FCGR1A, FCGR2A, FCGR2B, FCGR3A, FCN1, FCN2, FCN3, FEN1, FEZ1, FGA, FGB, FGFR1, FGFR2, FGFR3, FGG, FGGY, FGL1, FGL2, FGR, FHIP2A, FHL1, FHL2, FILIP1L, FKBP2, FKBP7, FLNA, FLRT2, FLT1, FLT3, FLT4, FMO3, FMO5, FMOD, FN1, FNDC3B, FNDC4, FOLR2, FOSL1, FOXC1, FOXO1, FRMD6, FRY, FST, FSTL1, FSTL3, FTCD, FTL, FUOM, FXYD1, FXYD2, FXYD3, FXYD6-FXYD2, FYB1, FZD1, FZD4, G0S2, GADD45A, GADD45B, GADD45G, GALM, GALNT15, GAMT, GAS1, GATA6, GATM, GBP1, GBP4, GBP5, GC, GCHFR, GCLM, GDF15, GEM, GFOD1, GFPT1, GGH, GGT1, GGT5, GIMAP1, GIMAP1-GIMAP5, GIPC2, GJA1, GJB1, GJC2, GJD3, GLUD1, GLYCTK, GM2A, GMNN, GNA11, GNA13, GNA14, GNE, GNG11, GOLGA2, GORASP2, GOT1, GOT2, GPAT3, GPNMB, GPR160, GPR183, GPRC5B, GPRC5C, GPX2, GPX3, GPX7, GRAP, GRB10, GREM1, GRHPR, GSN, GSTA1, GSTA2, GSTM2, GSTM4, GSTZ1, GZMA, GZMB, H1-0, H1-2, H1-4, H2AC18, H2AC19, H2AC20, H2AZ1, H2BC21, H4C3, H6PD, HAAO, HABP2, HAMP, HBB, HBEGF, HCFC2, HDHD3, HEG1, HERPUD1, HES1, HES4, HGD, HIKESHI, HIVEP1, HIVEP2, HK3, HKDC1, HLA-DMB, HLA-DPA1, HLA-DPB1, HLA-DQA1, HLA-DQA2, HLA-DQB1, HLA-DRA, HLA-DRB1, HLA-DRB5, HLF, HMGB2, HMGCL, HMGCS1, HMGCS2, HMOX1, HNF1B, HOMER2, HOPX, HOXB3, HP, HPD, HPGD, HPN, HPX, HRG, HS3ST1, HSD11B1, HSD17B2, HSD3B7, HSPA1A, HSPA1B, HSPA2, HSPA5, HSPB6, HSPB8, HSPG2, HSPH1, HTRA1, HYAL1, HYAL2, ID1, ID2, ID3, ID4, IDI1, IER3, IFFO1, IFI27, IFIT2, IFIT3, IFT27, IGF1, IGF2, IGFBP1, IGFBP2, IGFBP3, IGFBP4, IGFBP5, IGFBP7, IGFLR1, IGHMBP2, IGLL5, IGSF6, IKZF3, IL10, IL1B, IL1R2, IL1RAP, IL1RN, IL32, IL33, IL33R, IL6, IL7R, INHBA, INHBB, INIP, INSIG1, INSR, IQCN, IQGAP2, IRF2BPL, IRF4, IRF6, IRF8, ISG15, ISG20, ISLR, ITGA1, ITGA11, ITGA2, ITGA3, ITGA4, ITGA5, ITGA6, ITGA8, ITGA9, ITGB4, ITGB7, ITGB8, ITGBL1, ITIH1, ITIH2, ITIH3, ITIH4, ITM2A, ITM2C, ITPKC, JAG1, JAK3, JAM2, JAM3, JAML, JCHAIN, JSRP1, JTB, JUP, KANK2, KANK3, KAZN, KCNH6, KCNJ10, KCNK6, KCNMA1, KCTD17, KCTD21, KCTD9, KDR, KHK, KIF11, KIF13B, KIF20B, KIF21A, KLF15, KLF2, KLF4, KLF5, KLK10, KLRC4-KLRK1, KLRD1, KNG1, KPNA2, KRT18, KRT19, KRT23, KRT7, KRT8, KRT80, L1CAM, LACTB2, LAD1, LAIR1, LAMA4, LAMA5, LAMB1, LAMB3, LAPTM5, LAYN, LCAT, LCN2, LCP1, LDB2, LDHA, LDLR, LDLRAD4, LEAP2, LEF1, LEPR, LGALS2, LGALS3, LGALS4, LGMN, LHFPL6, LIFR, LILRA5, LILRB1, LILRB3, LILRB4, LILRB5, LIN54, LIPA, LIPC, LLGL2, LMCD1, LMO2, LMO7, LNX2, LOX, LOXL1, LOXL2, LPIN1, LPIN2, LPL, LRP1, LRRC1, LRRC32, LSP1, LSR, LTB, LTBP1, LTBP2, LUM, LURAP1L, LXN, LYSMD3, LYVE1, LYZ, MAFB, MAGEH1, MAL2, MALL, MAML1, MAOA, MAP1B, MAP3K6, MAP4K1, MAP7D1, MAP7D3, MAPK3, MARCHF1, MARCHF11, MARCO, MASP1, MAST2, MATN2, MBNL3, MCAM, MCFD2, MCM2, MCM3, MCM4, MCM5, MCM6, MCM8, MDK, MEST, METTL14, MFAP2, MFAP4, MFGE8, MGLL, MGMT, MGP, MGST1, MIA2, MIB2, MICOS10-NBL1, MID1, MISP, MKI67, MLLT11, MLXIPL, MMP19, MMP2, MMP21, MMP23B, MMP7, MMRN1, MMRN2, MNDA, MOB2, MPC1, MPDZ, MPZL2, MRC1, MRC2, MRM2, MRPL1, MRPS6, MS4A6E, MSMO1, MSR1, MSRB3, MST1, MT-ATP6, MT-CO1, MT-CO2, MT1A, MT1E, MT1F, MT1G, MT1H, MT1M, MT1X, MT2A, MTARC2, MTHFD1, MTMR12, MTTP, MTUS1, MUTYH, MXD3, MXRA5, MXRA8, MYCT1, MYH11, MYH14, MYL9, MYLK, MYLK2, MYLK3, MYO18A, MYO1B, MYO1D, MYO9A, MYRF, MZB1, NADK2, NAPRT, NAV1, NCAM1, NCAPG2, NCOA7, NDRG1, NES, NET1, NEXN, NFAM1, NFASC, NFATC2, NFIB, NFIC, NFIL3, NHERF2, NID1, NKG7, NLRP3, NMB, NNMT, NOL3, NOPCHAP1, NOSTRIN, NOTCH3, NPNT, NR0B2, NR1H3, NR4A1, NR4A3, NRGN, NRN1, NSD2, NTHL1, NTS, NUAK1, NUPR1, NUSAP1, OAF, OBI1, OGN, OIT3, OLFM1, OLFML2B, OLFML3, OLR1, ONECUT2, ORM1, ORM2, P2RX7, P2RY14, P2RY6, P2RY8, PA2G4, PAH, PALLD, PALMD, PANK1, PAPPA, PARG, PBLD, PCBD1, PCCA, PCCB, PCDH11X, PCDH11Y, PCK1, PCK2, PCNA, PCOLCE, PCOLCE2, PCSK6, PCYOX1, PDCD5, PDE2A, PDGFD, PDGFRB, PDIA4, PDK4, PDLIM3, PDLIM7, PDPN, PDZK1IP1, PEBP1, PECAM1, PERP, PFDN4, PGLYRP2, PGM1, PGM5, PGRMC1, PHF1, PHF11, PHF12, PHGDH, PHLDA2, PHLDB2, PHYH, PIEZO2, PIK3R3, PIM1, PIM2, PKHD1, PKIB, PLA2G7, PLAC9, PLAT, PLEK, PLEK2, PLEKHA5, PLG, PLGLB2, PLIN2, PLLP, PLOD2, PLPP1, PLPP2, PLPP5, PLSCR4, PLTP, PLVAP, PLXNA1, PLXNB2, PMEPA1, PODXL, POLD3, POLE, POLR1E, POLR2C, POLR3G, PON1, POR, POSTN, POU2AF1, POU2F2, PPARGC1A, PPCDC, PPL, PPP1R11, PPP1R14A, PPP1R1A, PRC1, PRDM1, PRDM11, PRDM12, PRELP, PROC, PROCR, PROX1, PRPF40A, PRSS23, PRSS8, PRXL2A, PSAP, PSAT1, PSEN2, PSMB9, PTGDS, PTGER4, PTGIS, PTGR1, PTGS2, PTN, PTPN13, PTPRB, PTPRC, PTPRE, PTPRF, PTPRK, PTTG1, PTTG1IP, PTTG1IP2, PUSL1, PXDN, PXMP2, PYCR1, QDPR, QPCT, QPRT, RAB11FIP1, RAB11FIP3, RAB13, RAB25, RAB3D, RAB3IP, RAB7B, RAC2, RAMP2, RAMP3, RARRES1, RARRES2, RASD1, RASEF, RASIP1, RBP1, RBP4, RBP7, RCAN1, RCL1, RDH10, REEP6, RELN, RETREG1, RFLNB, RFTN1, RGCC, RGN, RGS1, RGS10, RGS11, RGS12, RGS13, RGS14, RGS16, RGS18, RGS2, RGS21, RGS22, RGS4, RGS5, RHEX, RHOB, RHOBTB3, RHOH, RIDA, RIPK4, RIPOR1, RIPOR2, RLF, RNASE1, RNASE11, RNASE12, RNASE4, RNASE6, RND3, ROBO1, RRM1, RRM2, RUNX1T1, RUNX3, S100A14, S100A16, S100A4, S100A6, S100A9, S100B, S1PR1, S1PR3, SART3, SASH1, SAT2, SCARB1, SCCPDH, SCD, SCD5, SCP2, SCYL1, SDC1, SDC2, SDC3, SDC4, SDCBP2, SDHB, SDS, SEC11C, SEC14L2, SEC61G, SELENBP1, SELENOP, SELP, SEMA3C, SEMA3F, SEPHS2, SERAC1, SERINC2, SERPINA1, SERPINA11, SERPINA4, SERPINA5, SERPINA6, SERPINE1, SERPINE2, SERPINF1, SERPINF2, SERPING1, SERPINH1, SEZ6L2, SFRP5, SFXN1, SGK1, SGTB, SH2D3A, SH2D3C, SH3YL1, SHANK3, SHE, SHMT1, SHROOM3, SIGLEC1, SIL1, SKAP1, SLAMF6, SLAMF7, SLC11A1, SLC12A2, SLC16A10, SLC16A2, SLC16A3, SLC1A3, SLC22A17, SLC25A20, SLC25A24, SLC25A39, SLC25A4, SLC25A41, SLC26A2, SLC27A2, SLC27A5, SLC2A1, SLC2A10, SLC2A2, SLC2A4RG, SLC35F2, SLC38A12, SLC38A4, SLC39A14, SLC39A5, SLC39A8, SLC44A1, SLC47A1, SLC4A4, SLC5A1, SLC6A6, SLC7A2, SLC8A1, SLCO2A1, SLCO2B1, SLFN13, SLIT3, SLPI, SMAD2, SMAD6, SMARCA1, SMARCA4, SMARCD3, SMC2, SMC4, SMO, SMYD4, SNAI1, SNED1, SNIP1, SNX33, SNX8, SOD1, SOD2, SOD3, SORBS1, SORBS2, SORBS3, SORD, SOX18, SOX4, SOX6, SOX7, SOX9, SP140, SPAG16, SPARC, SPARCL1, SPHK1, SPINT1, SPINT2, SPN, SPOCK2, SPON2, SPP1, SPR, SPRED1, SPRY1, SPRYD4, SPSB3, SRD5A3, SRI, SRP54, SRPX, SSPN, SSR4, ST3GAL3, ST6GAL1, STAB1, STAB2, STARD8, STC1, STEAP4, STK38L, STK39, STMN1, STT3A, SUDS3, SULF1, SYBU, SYNE2, SYNGR1, SYNPO2, SYTL2, SYTL3, TACC3, TACSTD2, TAGAP, TAGLN, TAGLN2, TAGLN3, TAL1, TAT, TBC1D10C, TBL1XR1, TBX2, TBX21, TBX22, TCEA3, TCF7L1, TCIM, TDO2, TEAD1, TENT5C, TESC, TEX2, TF, TFEC, TFF3, TFPI, TFPI2, TFR2, TGFB1I1, TGFBI, TGFBR3, TGM2, THBD, THBS1, THBS2, THSD7A, THY1, TIMP1, TIMP3, TINAGL1, TJP2, TK1, TKFC, TLCD2, TLCD4, TLCD4-RWDD3, TLR5, TM4SF1, TM4SF18, TM4SF4, TM4SF5, TM7SF2, TMA16, TMC8, TMEM106A, TMEM106B, TMEM131L, TMEM139, TMEM141, TMEM156, TMEM160, TMEM176A, TMEM176B, TMEM204, TMEM98, TMIGD3, TMPRSS2, TMPRSS6, TMT1A, TMT1B, TMTC1, TMTC4, TMUB1, TNF, TNFAIP2, TNFAIP3, TNFRSF11B, TNFRSF12A, TNFRSF21, TNS1, TNS2, TNXB, TOP2A, TP53I11, TPM1, TPM2, TPPP3, TPSB2, TPX2, TREX2, TRIB3, TRIM47, TRIP6, TRNP1, TSC22D1, TSG101, TSKU, TSPAN1, TSPAN12, TSPAN2, TSPAN6, TSPAN7, TSPYL2, TST, TTR, TUBA1B, TUBA4A, TUSC3, TWSG1, TXN, TXNDC5, TYMS, UACA, UBD, UBE2C, UBE2J1, UGDH, UGGT1, UGP2, UGT2B15, UGT2B17, UGT2B4, UPB1, UQCRFS1, USH1C, USPL1, VASH1, VASN, VCAM1, VCAN, VDR, VEGFA, VIL1, VIRMA, VMO1, VNN1, VPS37B, VSIG4, VTCN1, VWA1, VWA5A, VWF, WDFY4, WDR11, WDR12, WDR43, WFDC1, WFDC11, WFDC12, WIPI2, WNK2, WWC1, WWTR1, XBP1, XCL2, XCR1, YAE1, YARS1, YIF1A, YIPF2, YIPF3, YWHAG, ZBTB16, ZBTB20, ZDHHC9, ZEB1, ZGPAT, ZNF160, ZNF331, ZNF366, ZNF511-PRAP1, ZNF597, ZNF703

Column: MSB-16-e9682-s003.xlsx-cell_type_specific_markers-Datasets_EV2_-_Cell_type_specific_markers
Caption: expression signatures and unique markers for each of these cell types (Fig 1D, Datasets **EV2**)  Dataset EV2  Click here for additional data file
Genes (1117): A1BG, A2M, ABCA6, ABCC9, ABL1, ABL2, ACAA1, ACAA2, ACADM, ACAT1, ACE, ACKR3, ACOT8, ACP5, ACSL1, ACSL4, ACSL5, ACSM3, ACTA2, ACTG1, ACVRL1, ADAM8, ADAMTS1, ADAMTS2, ADAMTS4, ADAMTS9, ADAP2, ADCY7, ADGRF5, ADGRL4, ADH1A, ADH1B, ADH4, ADI1, ADIRF, ADM, AEBP1, AGFG2, AGT, AGTR1, AK1, AK4, AKAP12, ALAS1, ALB, ALDH1A1, ALDH2, ALDOA, ALDOB, ALKAL2, ALOX5AP, AMBP, ANGPT2, ANGPTL2, ANGPTL4, ANKRD22, ANKRD36C, ANKRD37, ANKS1A, ANPEP, ANTXR1, ANXA1, ANXA4, ANXA8, AOC3, APBA3, APBB1, APCDD1, APLNR, APOA1, APOA2, APOB, APOBEC3A, APOC1, APOC3, APOE, APOH, APOL1, APOLD1, AQP9, ARCN1, AREG, ARF4, ARHGEF15, ARID3A, ARL4C, ASL, ASPN, ASS1, ATAD3C, ATF3, ATP1A1, ATP1B1, ATP1B3, ATP2A3, ATP5MC3, AVL9, AXL, B3GNT5, B4GALT4, BAG3, BCAT2, BCL2A1, BCL2L11, BCL6B, BET1L, BGN, BHLHE41, BICC1, BIRC3, BLVRB, BMERB1, BMP2, BNIP3L, BOK, BPNT1, C1QA, C1QB, C1QBP, C1QC, C1QTNF1, C1QTNF5, C1R, C1S, C2, C2CD2, C3, C4A, C4B, C5AR1, C5AR2, C6, C7, C9, CA2, CADM1, CADPS2, CALCRL, CALD1, CALHM6, CAMK2N1, CAPG, CASKIN2, CAT, CAV1, CAVIN1, CAVIN3, CBFA2T3, CC2D1A, CCDC112, CCDC146, CCDC149, CCDC3, CCDC80, CCL14, CCL2, CCL20, CCL3, CCL4, CCL5, CCN1, CCN2, CCND1, CCND2, CCR1, CD14, CD1C, CD1D, CD2, CD200, CD226, CD27, CD320, CD34, CD36, CD37, CD38, CD3D, CD3E, CD52, CD5L, CD69, CD7, CD74, CD79A, CD83, CD9, CD93, CDCA4, CDH1, CDH11, CDH5, CDH6, CDKN1C, CDKN2D, CEBPA, CEP85, CETP, CFAP251, CFAP36, CFD, CFH, CFI, CHCHD10, CHD7, CHMP4C, CHST12, CHST2, CHST3, CIBAR1, CIITA, CKB, CLDN1, CLEC10A, CLEC11A, CLEC14A, CLEC1B, CLEC4E, CLEC4G, CLEC4M, CLEC7A, CLTB, CLU, CNN1, COBLL1, COG3, COL14A1, COL15A1, COL16A1, COL18A1, COL1A1, COL1A2, COL3A1, COL4A1, COL4A2, COL5A1, COL5A2, COL6A1, COL6A2, COLEC12, COPB1, COPE, COPRS, CORO1A, COXFA4L2, COXFA4L3, CPE, CPNE5, CPVL, CPXM2, CREM, CRHBP, CRIP1, CRIP2, CRISPLD2, CRY2, CRYAB, CRYBG1, CSF2RA, CSF3R, CSRP1, CSRP2, CST3, CST7, CSTA, CSTB, CTLA4, CTNNAL1, CTSB, CTSK, CTSL, CTSW, CX3CL1, CXCL1, CXCL10, CXCL12, CXCL14, CXCL2, CXCL3, CXCL8, CXCL9, CXCR4, CYGB, CYP1B1, CYP27A1, CYP2E1, CYP3A4, CYTH3, CYTIP, CYYR1, DAGLB, DAPK3, DBN1, DCN, DCP2, DDB2, DDT, DENND2B, DEPP1, DERL3, DHCR24, DIS3, DKK3, DMAC2L, DMD, DNAJB1, DNAJB4, DNASE1L3, DNLZ, DNTTIP1, DOCK9, DOK3, DPCD, DPYSL3, DSE, DSTN, DUSP2, DUSP4, DYNLRB1, ECHDC2, ECM1, EDN1, EDNRB, EEFSEC, EFEMP1, EFNB1, EFNB2, EGFL7, EGR1, EGR2, EHD2, EHD3, EIF2S2, EIF4EBP1, ELK3, ELN, EMCN, EMILIN1, EMILIN2, EMP1, ENAH, ENC1, ENDOD1, ENDOV, ENG, ENPEP, ENPP1, EPAS1, EPB41L1, EPCAM, EPHX1, EPRS1, ERO1A, ERRFI1, ESAM, ETFB, ETS1, EVA1B, EXOSC2, EXOSC7, EXTL3, EZR, F13A1, F2R, F3, FABP4, FABP5, FADS1, FAH, FAM107A, FAM114A1, FBLN1, FBLN2, FBN1, FBP1, FCER1A, FCGR1A, FCGR2A, FCGR2B, FCGR3A, FCN1, FCN2, FCN3, FGA, FGB, FGFR2, FGFR3, FGG, FGL2, FGR, FHIP2A, FHL1, FHL2, FILIP1L, FKBP2, FLNA, FLRT2, FLT1, FLT3, FMOD, FN1, FNDC3B, FOLR2, FOXC1, FOXO1, FRY, FSTL1, FSTL3, FTL, FXYD1, FXYD2, FXYD6-FXYD2, FYB1, FZD4, G0S2, GADD45A, GADD45B, GADD45G, GAS1, GATA6, GATM, GBP1, GBP4, GBP5, GEM, GFOD1, GFPT1, GGT5, GIMAP1-GIMAP5, GJA1, GLUD1, GM2A, GMPPA, GNA13, GNA14, GOLGA8A, GORASP2, GOT2, GPAT3, GPNMB, GPR160, GPR183, GPRC5B, GPRC5C, GPX3, GPX7, GRAP, GRB10, GREM1, GRHPR, GSN, GSTM4, GZMA, GZMB, GZMH, H1-0, H1-2, H2AC18, H2AC19, H2AC20, H2AZ1, H4C3, HBA2, HBB, HBEGF, HEG1, HERPUD1, HES1, HES4, HIKESHI, HIVEP1, HK3, HLA-DMB, HLA-DPA1, HLA-DPB1, HLA-DQA1, HLA-DQA2, HLA-DQB1, HLA-DRA, HLA-DRB1, HLA-DRB5, HMGB2, HMGCS1, HMOX1, HOPX, HOXB3, HP, HPX, HRG, HSD11B1, HSPA1A, HSPA1B, HSPA2, HSPA5, HSPB6, HSPB8, HSPG2, HSPH1, HTRA1, HYAL2, ID1, ID2, ID3, ID4, IDI1, IER3, IFI27, IFIT2, IFIT3, IFT27, IGF1, IGF2, IGFBP2, IGFBP3, IGFBP4, IGFBP5, IGFBP7, IGFLR1, IGHMBP2, IGLL5, IGSF6, IKZF3, IL1B, IL1R2, IL1RN, IL32, IL33, IL33R, IL6, IL7R, INHBA, INHBB, INIP, INSIG1, INSR, IQCN, IQGAP2, IRF4, IRF8, ISG15, ISG20, ISLR, ITGA1, ITGA2, ITGA3, ITGA5, ITGA6, ITGA8, ITGA9, ITGB4, ITGB7, ITGBL1, ITIH3, ITM2A, ITM2C, JAG1, JAK3, JAM2, JAM3, JAML, JCHAIN, JSRP1, JTB, JUP, KANK2, KANK3, KAZN, KCNJ10, KCNK6, KCNMA1, KCTD17, KCTD21, KCTD9, KDM1A, KDR, KIF20B, KIF21A, KLF15, KLF2, KLF4, KLRB1, KLRC4-KLRK1, KNG1, KPNA2, KRT18, KRT19, KRT8, L1CAM, LAIR1, LAMA4, LAMA5, LAMB1, LAPTM5, LAYN, LCP1, LDB2, LDHA, LDLR, LDLRAD3, LDLRAD4, LEF1, LENG1, LEPR, LGALS2, LGALS3, LGALS4, LGMN, LHFPL6, LIFR, LILRA5, LILRB1, LILRB3, LILRB4, LILRB5, LIN54, LIPA, LMCD1, LMO2, LMO7, LNX2, LOX, LOXL1, LOXL2, LPIN1, LPL, LRRC32, LSP1, LSR, LTB, LTBP2, LUM, LXN, LYSMD3, LYVE1, LYZ, LZTFL1, MAFB, MALL, MAOA, MAP1B, MAP4K1, MAP7D1, MAP7D3, MARCHF1, MARCO, MASP1, MATN2, MCAM, MCFD2, MCM5, MCM6, MCRIP2, MDK, MEST, METAP1, MFAP2, MFAP4, MFGE8, MGLL, MGP, MIA2, MIB2, MICOS10-NBL1, MID1, MLLT11, MMP19, MMP2, MMP23B, MMRN1, MMRN2, MNDA, MOB2, MPC1, MPDU1, MPZL2, MRC1, MRC2, MRM2, MRPL1, MS4A6E, MSMO1, MSR1, MSRB3, MT-ATP6, MT-CO1, MT-CO2, MT-ND5, MT1A, MT1E, MT1F, MT1G, MT1M, MT1X, MT2A, MTARC2, MTMR12, MTMR3, MTUS1, MXRA5, MXRA8, MYH11, MYL9, MYLK, MYO1B, MYO1D, MYO9A, MZB1, NADK2, NAPRT, NAV1, NCAM1, NCOA7, NDRG1, NEK8, NES, NET1, NEXN, NFAM1, NFASC, NFATC2, NFIB, NFIC, NFIL3, NHERF2, NID1, NKG7, NLRP3, NMB, NNMT, NOL3, NOPCHAP1, NOSTRIN, NOTCH3, NPNT, NR1H3, NR4A1, NR4A3, NRGN, NRN1, NSD2, NTS, NUAK1, NUPR1, OGN, OIT3, OLFML2B, OLFML3, ORM1, ORMDL1, OXCT1, P2RX7, P2RY14, P2RY6, P2RY8, PALLD, PALMD, PAPPA, PCBD1, PCCB, PCDH11X, PCDH11Y, PCNA, PCOLCE, PCYOX1, PDCD5, PDE2A, PDGFD, PDGFRB, PDIA4, PDK2, PDK4, PDLIM7, PDPN, PEBP1, PECAM1, PEPD, PERP, PFDN4, PGGHG, PGM5, PHF1, PHLDA2, PHLDB2, PIEZO2, PIK3R3, PIM1, PIM2, PKIB, PLA2G7, PLAC9, PLAT, PLEK, PLEKHA5, PLIN2, PLOD2, PLPP1, PLPP5, PLSCR4, PLTP, PLVAP, PLXNB2, PMEPA1, PODXL, POLR1E, POSTN, POU2AF1, POU2F2, PPARGC1A, PPCDC, PPP1R11, PPP1R14A, PPP1R1A, PPP1R3B, PRC1, PRDM1, PRELP, PROCR, PRPF6, PRRG4, PRSS23, PRXL2A, PSAP, PSAT1, PSEN2, PSMB9, PTGDS, PTGER4, PTGIS, PTGS2, PTPRC, PTPRE, PTTG1, PTTG1IP, PUSL1, PXDN, PYCR1, QPCT, QPRT, RAB11FIP1, RAB13, RAB3D, RAB3IL1, RAB7B, RAC2, RAMP2, RAMP3, RARRES1, RARRES2, RASD1, RASIP1, RBP1, RBP4, RBP7, RELN, RFLNB, RFTN1, RGCC, RGN, RGS1, RGS10, RGS2, RGS4, RGS5, RHEX, RHOB, RHOH, RIDA, RIPOR1, RIPOR2, RLF, RNASE1, RNASE6, RND3, RNF125, ROBO1, RRM1, RUNX1T1, RUNX3, S100A16, S100A4, S100A6, S100A9, S100B, S1PR1, S1PR3, SART3, SASH1, SAT2, SCD, SCD5, SCP2, SCYL1, SDC1, SDC2, SDC3, SDC4, SDHAF3, SDHB, SDS, SEC11C, SEC61G, SELENOP, SELP, SEMA3F, SEPHS2, SERAC1, SERPINA1, SERPINE1, SERPINE2, SERPINF1, SERPINF2, SERPING1, SERPINH1, SFXN1, SGK1, SH2B1, SH2D3C, SHE, SIGIRR, SIGLEC1, SIL1, SKAP1, SLAMF6, SLAMF7, SLC11A1, SLC12A2, SLC1A3, SLC22A17, SLC25A20, SLC25A39, SLC25A4, SLC26A2, SLC2A1, SLC2A4RG, SLC35F2, SLC38A12, SLC39A8, SLC46A1, SLC47A1, SLC6A6, SLC7A2, SLC8A1, SLCO2A1, SLCO2B1, SLFN13, SLIT3, SLPI, SMAD2, SMAD6, SMARCA4, SMARCD3, SMC4, SNIP1, SNX8, SOD1, SOD2, SOD3, SORBS1, SORBS2, SOX18, SOX4, SP140, SPARC, SPARCL1, SPINT2, SPN, SPOCK2, SPON2, SPP1, SPRED1, SPRY1, SPSB3, SRD5A3, SREK1IP1, SRI, SRP54, SRPX, SSR4, ST3GAL3, ST6GAL1, STAB1, STAB2, STC1, STEAP4, STK38L, STK39, STMN1, STT3A, SULF1, SYNE2, SYNPO2, SYTL2, SYTL3, TACSTD2, TAGAP, TAGLN, TAT, TBC1D10C, TBX2, TCIM, TENT5C, TESC, TF, TFF3, TFPI, TFPI2, TGFB1I1, TGFBI, TGFBR3, TGM2, THBD, THBS1, THBS2, THSD7A, THY1, TIAM1, TIMP1, TIMP3, TINAGL1, TLCD2, TLCD4, TLCD4-RWDD3, TLR5, TM4SF1, TM4SF18, TM4SF4, TM7SF2, TMA16, TMC8, TMEM106A, TMEM106B, TMEM131L, TMEM141, TMEM156, TMEM160, TMEM176A, TMEM176B, TMEM204, TMEM98, TMT1A, TMTC1, TMTC4, TMUB1, TNF, TNFAIP2, TNFAIP3, TNFRSF11B, TNFRSF12A, TNFRSF21, TNS1, TNXB, TP53I11, TP53INP2, TPM1, TPM2, TPPP3, TPRG1L, TPSB2, TREX2, TRIM47, TSC22D1, TSG101, TSPAN2, TSPAN7, TSPYL2, TST, TTR, TUBA1B, TUBA4A, TWSG1, TXN, TXNDC5, UACA, UBE2J1, UGGT1, UGP2, UQCC3, UQCRFS1, USPL1, VASH1, VCAM1, VCAN, VDR, VEGFA, VIRMA, VMO1, VPS37B, VSIG4, VWA1, VWA5A, VWF, WDFY4, WDR12, WDR43, WFDC1, WFDC2, WIPI2, WWC1, WWTR1, XBP1, XCL2, XCR1, YAE1, YARS1, YIF1A, YIPF2, YIPF3, YJU2, YWHAG, ZBTB16, ZBTB20, ZDHHC18, ZEB1, ZNF316, ZNF331, ZNF366, ZNF597

Column: MSB-16-e9682-s006.xlsx-carcinoma_stroma_interactions-Datasets_EV5_-_Interactions_between_carcinoma_cells_and_tumor_stromal_cells_per_pateint
Caption: in at least three of the five patients with malignant cancer (Fig 4B, Dataset **EV5**)  Dataset EV5  Click here for additional data file
Genes (232): ADAM10, ADAM17, ADAM28, ADAM9, ADM, AGT, AMH, ANGPTL4, ANXA1, APOB, APOE, APP, AREG, ARF1, AZGP1, B2M, BMP2, BMP4, BMP7, BMP8B, BTC, C3, C4A, C4B, C4BPA, C5, CALCB, CALM1, CALM3, CALR, CCL26, CCL5, CCN1, CCN2, CD14, CDH1, CEL, CFH, CGN, COL11A1, COL18A1, COL1A1, COL1A2, COL3A1, COL4A1, COL4A4, COL4A5, COL5A1, COL5A2, COL6A1, COL6A2, COL6A3, COL8A1, CP, CRIPTO, CRP, CTF1, CTHRC1, CX3CL1, CXCL10, CXCL12, DCN, DLL1, DUSP18, EDIL3, EDN1, EFEMP1, EFEMP2, EFNA1, EFNA4, EFNA5, EFNB1, EFNB2, EREG, F10, F12, F13A1, F2, FARP2, FBLN1, FBN1, FGA, FGB, FGF1, FGF12, FGF13, FGF7, FGG, FGL1, FN1, FST, GAS6, GNAI2, GNAS, GPC3, GPI, GREM1, GSTP1, HBEGF, HEBP1, HGF, HLA-A, HLA-B, HLA-C, HLA-E, HMGB1, HP, HRAS, HRG, HSP90AA1, HSP90B1, HSPA1A, HSPG2, ICAM1, ICAM3, IGF1, IGF2, IGFBP4, IHH, IL16, IL1A, IL1B, IL1RN, INHBA, INHBB, INHBE, ITGB3BP, ITIH2, JAG1, JAG2, L1CAM, LAMA2, LAMA3, LAMA4, LAMA5, LAMB1, LAMB2, LAMB3, LAMC1, LAMC2, LAMC3, LGALS3BP, LIF, LIN7C, LPL, LRPAP1, LTB, LTBP1, LTBP3, MDK, MFGE8, MMP2, MMP7, MMP9, NAMPT, NCAM1, NID1, NPNT, NUCB2, ORM1, PAPLN, PDAP1, PDGFA, PDGFB, PDGFC, PDGFD, PIGF, PKM, PLAU, PLTP, PROS1, PRSS23, PSAP, PSEN1, PTGS2, PTMA, PTN, QDPR, RARRES2, RIMS2, RPS19, RTN4, SEMA3B, SEMA3C, SEMA3D, SEMA3E, SEMA3F, SEMA4B, SEMA4C, SEMA4D, SEMA4G, SEMA5A, SEMA6D, SERPINA1, SERPINE1, SERPINE2, SERPING1, SFRP1, SLIT2, SLPI, SORBS1, SPINK1, SPINT1, SPP1, TCTN1, TF, TFPI, TGFA, TGFB1, TGFB2, TGFB3, TGM2, THBS1, THBS2, TIMP1, TIMP2, TNC, TNF, TNFSF10, TNFSF12, TNFSF14, UBA52, VCAM1, VCAN, VEGFA, VEGFB, VEGFC, VTN, WNT5A, WNT7B, ZG16B, ZP3

Column: MSB-16-e9682-s006.xlsx-carcinoma_stroma_interactions-Unnamed_1
Caption: in at least three of the five patients with malignant cancer (Fig 4B, Dataset **EV5**)  Dataset EV5  Click here for additional data file
Genes (200): ABCA1, ACVR1, ACVR1B, ACVR2A, ACVR2B, ACVRL1, ADCY9, ADRA2A, AGTR1, AMFR, APLP2, ASGR1, ASGR2, AXL, BAMBI, BCAM, BMPR1A, BMPR2, C3AR1, C5AR1, CACNA1C, CALCRL, CANX, CAV1, CCR1, CCR5, CCRL2, CD151, CD4, CD44, CD46, CD47, CD63, CD74, CD79A, CD81, CD82, CD9, CD93, CDH2, CDH5, CDH6, CELSR1, CFTR, CMKLR1, CX3CR1, CXCR4, DCBLD2, DDR1, DYSF, EDNRA, EDNRB, EGFR, ENG, EPHA1, EPHA2, EPHA3, EPHB2, EPHB3, EPHB4, EPHB6, ERAP1, ERBB2, ERBB3, F11R, F2R, F3, FAS, FCER1A, FCGR1A, FGFR1, FGFR2, FGFR3, FGFR4, FLT1, FLT4, FPR3, FZD1, FZD5, FZD6, FZD7, FZD8, GPC1, GPC4, GRM5, HHIP, HLA-F, HTR2C, IGF1R, IGF2R, IL1R2, IL1RAP, IL6ST, INSR, ITGA1, ITGA2, ITGA3, ITGA4, ITGA5, ITGA6, ITGA9, ITGAE, ITGAM, ITGAV, ITGAX, ITGB1, ITGB2, ITGB4, ITGB5, ITGB6, ITGB7, ITGB8, KCNJ10, KCNN4, KCNQ1, KDR, LDLR, LIFR, LRP1, LRP5, LRP6, LTBR, MERTK, MET, MYLK, NCSTN, NGFR, NOTCH1, NOTCH2, NOTCH3, NRP1, NRP2, NT5E, OLR1, PDE1A, PDE1C, PDGFRB, PECAM1, PLAUR, PLSCR4, PLXNA1, PLXNA3, PLXNB1, PLXNB2, PLXNB3, PLXND1, PTPRB, PTPRF, PTPRM, PTPRU, RAMP1, ROBO1, ROR1, RPSA, RYK, S1PR1, SCARB1, SCARF1, SCTR, SDC1, SDC2, SDC3, SDC4, SELL, SIRPA, SLC16A4, SLC40A1, SORL1, SORT1, ST14, TBXA2R, TFRC, TGFBR1, TGFBR2, TGFBR3, THBD, TIE1, TLR1, TLR2, TLR4, TLR5, TLR7, TMEM222, TMEM67, TMPRSS6, TNFRSF10D, TNFRSF11B, TNFRSF12A, TNFRSF14, TNFRSF19, TNFRSF1A, TNFRSF21, TNFRSF25, TRAF2, TREM2, TSPAN1, TYRO3, TYROBP, VANGL1, VIPR1

Column: MSB-16-e9682-s006.xlsx-recurring_interactions-Datasets_EV5_-_Recurring_carcinoma-stroma_interactions_in_three_pateint_or_more; MSB-16-e9682-s006.xlsx-unique_recurring_interactions-Datasets_EV5_-_Unique_recurring_carcinoma-stroma_interactions_in_three_pateint_or_more
Caption: in at least three of the five patients with malignant cancer (Fig 4B, Dataset **EV5**)  Dataset EV5  Click here for additional data file
Genes (61): ANXA1, APOE, AREG, ARF1, CALM1, CDH1, CGN, COL18A1, COL1A1, COL1A2, COL3A1, COL4A1, COL5A2, COL6A1, COL6A2, COL6A3, COL8A1, CTHRC1, DCN, EDIL3, EFEMP1, EFNA1, FN1, HBEGF, HGF, HLA-A, HLA-C, HMGB1, HSP90AA1, HSP90B1, HSPG2, IGF2, L1CAM, LAMA2, LAMA3, LAMB1, LAMB3, LAMC1, LAMC2, LAMC3, LGALS3BP, LPL, LRPAP1, LTBP1, NID1, PDGFA, PLAU, RPS19, SEMA4D, SEMA5A, SERPINE1, SLIT2, SPINT1, TFPI, THBS1, THBS2, TNC, UBA52, VCAN, VEGFA, WNT5A

Column: MSB-16-e9682-s006.xlsx-recurring_interactions-Unnamed_1; MSB-16-e9682-s006.xlsx-unique_recurring_interactions-Unnamed_1
Caption: in at least three of the five patients with malignant cancer (Fig 4B, Dataset **EV5**)  Dataset EV5  Click here for additional data file
Genes (39): C5AR1, CD151, CFTR, DDR1, EGFR, EPHA3, EPHB2, ERBB2, ERBB3, FGFR3, FLT1, FZD5, GPC4, INSR, ITGA1, ITGA2, ITGA3, ITGA6, ITGAV, ITGB1, ITGB4, ITGB5, ITGB8, KDR, LDLR, LRP5, MET, NRP1, PDGFRB, PLXNB1, PTPRF, PTPRM, SDC1, SDC2, SDC4, SIRPA, ST14, TGFBR1, TGFBR2
